Paper: PMC9199190
Gene lists read by software from the paper's tables and supplementary files (Rummagene). Names were converted to human gene symbols, whatever the organism studied; row order is not kept.

Column: 12864_2022_Article_8638.nxml--Cod
Caption: along the casing incubation process, from the peat-based casing at four different days (Table **2**)  Samples utilized in the present workG1G2G3G4G5G7G8G9
Genes (5): BAG6, C6orf47, GPANK1, MSH5, PRB3
